Source: Rummagene, which extracts columns of genes from supplementary tables. Genes are given as human symbols even where the study used another organism, and not in the table's order.

Genes (488): FNIP2, HADHB, CLCF1, ITPR2, AQP1, TNFRSF1B, NUP205, JUNB, HS3ST5, ARRB1, NPC2, ZFP36, SIPA1, ADAM28, GLG1, CSF2RA, PRICKLE1, IL15RA, MFHAS1, LRP5, SPHK1, WDFY4, WIPF1, FTH1, ANXA2, CARMIL1, LCP1, CHTF18, ARF6, TRPV2, ZPR1, ATP6V0D1, ADCY7, RHOBTB1, SORL1, NCKIPSD, LIPA, GRN, CD44, CDCA2, ENPP1, TRIB2, NCF2, CHRNA2, CSF2RB, ASGR2, ABAT, TINAGL1, FCAR, TREM2, B3GNT3, INF2, SPCS2, ICAM3, BMP2, FBXL20, ADAMTS2, TUBA4A, DLL4, PLXNB2, CDH1, CTSB, FTL, LEPR, PPP3CC, ADAMTS3, GRIK2, APOA1, BIN2, PIK3AP1, KLF4, PTPN6, CMKLR1, LIMA1, CORO1B, PPP1R9A, CDH2, BMP4, SPI1, NTN1, IL1B, CD86, HTRA3, HTRA1, ST3GAL4, CALD1, CAPN1, EDIL3, TPI1, ASGR1, RENBP, TAGLN, RAB3IL1, ADAMTS14, SYK, ARG2, SERPINA1, CYBA, ATP1A3, MYO18B, CIITA, NFATC1, NSD2, RIN3, NAV3, ADCY6, XPO1, ITGAV, MPEG1, NOSTRIN, NANS, DLG5, WAS, CORO1A, ESCO2, COL4A4, SASH3, TLL2, ITPR3, TSPO, IFI30, FCGR3A, FYN, TUBB6, UNC93B1, AOAH, STING1, NPNT, HLA-DRB3, IER5L, TWF2, BMPR1A, IRAK3, PLAUR, HKDC1, INSR, FMNL1, KCNMA1, PICALM, ZBED6, ITGB7, PSTPIP1, LRRN2, PLPP2, MYO7A, BUB1, CKAP5, ADORA3, CDH11, ANXA11, TIMP1, MAOB, AGPAT2, COL1A2, RBKS, HCRTR1, LRRC17, CTNNAL1, SPP1, PPP1R16B, MEGF10, STK11IP, ACTG2, RBPMS, CLU, TMEM132C, CLEC3B, FHL3, CD63, INPP5D, FOS, KLHL6, RAC1, TMED3, CENPE, SMC4, MSMO1, ANXA3, TOP2A, IGFBP5, TMEM156, EIF2S2, SERPINF1, LGALS9, LUC7L, COLEC12, RGS2, MAPK8IP1, SDC2, FMOD, LGMN, CDCP1, CDC7, B2M, EVI2B, PTPRE, HCK, BCL2A1, SPON1, EHBP1L1, CAST, ZYX, PFN1, IFI44, RARG, LY9, FST, CFL1, ARHGEF2, PGR, SPN, AXL, CASP8, SERPINA11, MXRA5, RASAL3, TPM4, CTLA4, MASP1, SMAD9, SCD, CAPNS1, SSU72, VAV1, ACTA2, LRP8, ARHGAP45, TLR7, PTPRC, TGFBI, ZFP36L1, SORT1, PRKAA2, CHMP4B, CBR3, LASP1, PLD4, MTR, RASL11B, FCGR2B, PLCB2, HLA-DRA, ARPC1B, ARHGDIB, RHBDF2, FSHR, PREX1, DOCK8, HLA-DOB, COL8A1, CDK1, LRRK1, S100A11, ITGA6, MAP4K1, FCN2, BCL2L14, SLC7A7, FABP5, RAB5C, PTPRG, GPR137B, CNN2, ADAM19, CD53, CHRDL2, PHF8, GNAI2, ELOVL6, GAS6, CYP4F2, CYBRD1, FBLN1, CAPG, SH3BGRL3, SHF, NCKAP1L, FNDC3B, IFI44L, DYNC2H1, LYZ, COLQ, USH1C, C1R, HNMT, APBB1IP, SYNE2, GJA4, CDK2AP2, LMO7, OBSL1, DOK2, FGR, NRROS, TXN, PTPRS, EMILIN1, FES, ISLR, FBN1, COL6A1, FADS3, ACVR2B, MEF2C, EIF3I, PSD4, RAB7A, YWHAB, PIK3R5, ACO1, TGFB1, MAP2K1, CDC45, TNKS, CPT1A, MAPK15, ANXA1, DOK1, SLA, PRKAG2, SYNE1, DENND2D, GRK3, UCP2, WNT2B, GDF10, RGS14, OXCT1, ANAPC5, CNDP2, ADM, LGALS3, SH3BGRL, SNX10, IRF5, E2F8, INHA, NFKB1, ANK2, CD74, GLB1L, CEP72, PGM2, MMP2, QPCT, SAT1, BUB1B, FSTL1, PRKAR2B, ARHGAP4, KIF14, ARHGAP30, HK3, ARL4C, COL1A1, HSPA2, PSMB8, ARPC2, NTRK1, UPP1, PYCARD, DHDH, CNR1, FGF13, CXCL16, FMNL3, MAPKAPK3, FILIP1L, SEMA4A, SLC11A1, FSCN1, THBS2, ENG, ITGAL, RALB, CLEC7A, SH3BP1, PHEX, CYP4V2, SERPINB8, INSRR, ST6GAL1, SLC39A1, ANGPTL4, PDE9A, MAGI1, ITIH5, TLR2, CA2, PLIN2, CTSC, SAMSN1, TIMP2, PLIN3, CCR2, SULF1, ARHGAP21, ARID5A, FNBP1, PAX8, ICAM1, MKI67, PARP12, PLD3, DLG2, GADD45G, ACTB, SH3KBP1, HLA-DQA1, LSP1, APP, TRRAP, PSMA6, ELK3, RGS19, VASH1, RAB10, LRRC8D, HTR5A, CDK5RAP2, TF, DEGS1, GALK2, CTSZ, RAB20, IFT88, DNAJC27, ARFGEF1, NCF4, CDK6, EVI2A, CEACAM6, TGFB1I1, CD5, FCGR1A, FAM20A, PDGFRA, BTK, WWC1, GPT, TCIRG1, CFD, CELF2, CDC42EP1, ACTN1, AMDHD2, ARHGAP11A, EFHD2, CAPN3, GM2A, CSTB, IL1RN, NEDD9, OLFML3, CADM1, SIRPA, WDR19, RIPK3, GFM1, MYO1F, SHANK1, CYTH4, ADAMDEC1, LAPTM5, GAL3ST4, MYL12A, LGALS1, PLEKHA5, SAMHD1, SQOR, CIT, IRF8, TRPM2, CASP3, DOK3, CD37, IL2RG, MSR1, TPM2, RHOJ, HLA-DMA, LYN, GPC1, TREM1, RNF128, CD4, PSMD8, PLXND1
Column: 40781_2018_171_MOESM3_ESM.xls-NODE-name; 40781_2018_171_MOESM3_ESM.xls-NODE-shared_name
Caption: databases and text mining, were interacted between such genes/proteins (Fig. 1 and Additional file **3**)  The list of 498 proteins as nodes was annotated on the Total PPI network. Edges containing neighborhoods, gene fusion, co-occurrence, homology, coexpression, experiments, databases and text mining, were interacted between such genes/proteins (XLS 839 kb)

Genes (605): INSR, E2F8, HEBP2, CNR1, CEP72, AOAH, DNAJC27, FNBP1, GRIK2, ST6GAL1, DYSF, MYO7A, SHISA3, ADGRL4, ITGA6, APBB1IP, SAT1, PIK3R5, OSR2, CORO1B, CD5, SLC17A9, CLEC3B, PREX1, NFATC1, CSF2RB, SH3BP1, TRIB2, OBSL1, FSTL1, FADS3, ST3GAL4, FSHR, GPR137B, PIK3AP1, MS4A8, PPM1H, SSU72, HCRTR1, VASH1, TGFB1, CXCL16, HKDC1, EPM2AIP1, RAB3IL1, SLC11A1, IGFBP5, SAMHD1, NCF4, SPI1, AHNAK2, ANXA1, CLSTN2, ZFP36, BTK, ENTREP1, FBLN1, TRHDE, RASAL3, RBM23, SNX10, CMKLR1, EVI2B, TREM2, BCL2A1, DDX51, MPEG1, SCML2, PTDSS2, HCK, SULT1C4, FCGR1A, GPR183, ADCY7, CLEC7A, PLXND1, CBR3, SASH3, ITGB7, B3GNT3, MAGI1, ARHGAP11A, SAA1, TIMP1, CENPE, HTRA1, CD74, MAPKAPK3, DOCK8, CDK2AP2, SLC6A6, FSCN1, EHBP1L1, THBS2, EFHD2, IFI44L, MTR, SORL1, MSR1, ACVR2B, CDK6, FMO5, ARFGEF1, WDR19, OLFML3, SHANK1, FABP5, MAN1A1, STING1, PGR, GALK2, MIS18BP1, DENND1C, TSHZ3, SCIN, PSTPIP1, SERPINA11, EMILIN2, GLB1L, SYNE2, PDGFRA, IL2RG, FCN2, CADM1, PSMB8, NSD2, RALB, TWF2, ZNF605, CCR2, KIAA1217, ICAM1, STK11IP, AGPAT2, COL1A2, SMAD9, CFD, ADGRB2, IFI44, TMEM150B, ADAMTS14, RIN3, EDIL3, ADAMTS3, LRRK1, GJA4, COLGALT2, PTPRC, SIRPA, NFAM1, SDC2, IRF8, EML5, ACTG2, FES, COL8A1, SLAMF7, CIT, CD63, MKI67, TREM1, PLPP2, NRROS, ANGPTL4, ADAMTSL2, CD44, ANO4, CDK1, TPM4, ANXA11, GPT, CD4, KANK2, UCP2, NCKIPSD, SH3KBP1, HLA-DMA, MFSD12, CD86, DYNC2H1, NCOR2, LARGE2, COLEC12, CA2, SPN, NAA16, CA12, GRN, CSF2RA, ARL4C, CASP8, GDF10, SPOCK1, LRRC17, PTPRG, FDXR, ANXA2, MDFI, CTSZ, NCOA4, LIMA1, COL6A1, COLQ, PRKAG2, ARHGAP30, CLCF1, CHRNA2, ESCO2, CIITA, SYK, FGR, SERPINF1, CNN2, CDR2, SPCS2, MILR1, ATP1A3, FST, HNMT, PPP1R9B, FMOD, IL1B, CHTF18, CROCC, BIN2, CD84, ADAM28, ASGR1, TUBA4A, TNFRSF1B, TNFRSF12A, DOK2, TUT4, TMPRSS11E, ARHGAP45, GSTO1, CDH2, ITPR2, ZBTB7C, SPON1, PPP3CC, ADGRG5, ICAM3, GAS6, MIGA2, QSOX2, ITPR3, GLG1, VN1R4, HK3, RAB5C, OXCT1, MAP2K1, ARG2, SULF1, SIPA1, CDK5RAP2, CYTH4, ENPP1, XPO1, ACTB, WAS, DOK1, COL4A4, SPP1, UNC93B1, FAN1, INPP5D, PARP12, CCDC88B, TRPV2, ADCY6, WDFY4, C1R, SLA, PTPRE, SLC39A1, NPC2, RAC1, ADAM19, PHIP, ARMC10, SGO2, FGF13, RHBDF2, PTPRT, CLEC12A, RGS14, SHFL, ZPR1, AXL, ADAMTS2, IGFBP6, ZNF536, HLA-DRA, ELK3, ARHGDIB, NANS, TUBB6, TLL2, ARHGEF2, LAPTM5, LMO7, TLR2, LGMN, CNDP2, LRRC8D, SPATS2L, ZNF653, CHMP4B, ADM, CDC45, BMP2, ARHGAP21, ACTA2, NAV3, PTPN6, SUPV3L1, FUS, ADIPOR2, RAB7A, DLG5, MAP4K1, NCF2, TCIRG1, FXYD5, AFF2, CDCA2, SMC4, FERMT3, PSD4, PTPRS, JPH1, MSMO1, GSDMD, MASP1, S100A11, RNF181, MAPK15, LASP1, BUB1, PHEX, CEMIP, FILIP1L, GPRC5A, CKAP5, IRF5, ANK2, ASGR2, PLD4, CYBRD1, PLCB2, TSPAN15, UPP1, LAMP3, PDE9A, RLF, CHRDL2, ARF6, NCKAP1L, LRRC25, SYNE1, ANXA3, CPT1A, NOSTRIN, HTRA3, SQOR, ZNF84, CTSC, APP, LGALS1, BCL2L14, CACHD1, ZNF432, KCNT1, NTRK1, SEMA4A, GPC1, INHA, IER5L, TMEM132C, KIAA1549, ZC2HC1B, MGARP, PLIN3, B2M, BMPR1A, ADAMDEC1, MMP2, WWC1, PTPRM, FLRT2, PRKAR2B, VAV1, MYL12A, SERPINB1, SCAMP5, IFT88, ABAT, PSMA6, QSOX1, RARG, CLIC1, ELOVL6, RNF128, FNDC3B, CELF2, TF, ZYX, DLG2, ARID5A, CAPG, DEGS1, PYCARD, FYN, CDH1, PGM2, LRP5, ACO1, PMP22, ADGRD1, ANAPC5, NPNT, PPP1R16B, TMEM237, RBPMS, LIPG, PLD3, GADD45G, FAM20A, BMP4, CTSB, LGALS3, TMED3, CYP4V2, YWHAB, SH3BGRL, CFL1, NTN1, TOP2A, HS3ST5, TPI1, FRRS1, ZBED6, TRIOBP, DENND2D, C5orf34, CD37, FHL3, LRRN2, FTH1, CYBA, SERPINB8, SHF, ENG, NEDD9, BUB1B, CNP, GM2A, LIPA, PLXNB2, MEGF10, ITGAL, CDH11, ABCC5, KLF4, LYN, AMIGO2, IGSF6, VAT1, PLAUR, TINAGL1, PRKAA2, LEPR, CAPNS1, MFHAS1, IRAK3, TNKS, LUC7L, HLA-DOB, FNIP2, IFI30, TMEM156, SCD, ARSD, RAB20, GAL3ST4, FTL, TSPO, HSPA2, SORT1, CORO1A, NUP205, TXN, GRK3, RAB10, ACTN1, INF2, PRIMPOL, WNT2B, SPHK1, EMILIN1, MTUS2, PATJ, DRAM1, FCGR3A, PAX8, LYZ, ZNF202, RASL11B, PICALM, FMNL1, JUNB, FMNL3, HADHB, CAPN3, CSTB, COL1A1, KBTBD6, CTLA4, ARPC1B, RARRES1, TPM2, TPCN1, SAMSN1, SLC7A7, PPP1R9A, SERPINA1, APOA1, ARRB1, MAPK8IP1, PLEKHA5, FBXL20, CAPN1, RNASE4, TMEM106C, CARMIL1, PLIN2, FBN1, CAST, TRRAP, CRYBB1, FCGR2B, EMP3, TIMP2, IL1RN, INSRR, FCAR, MEF2C, DOK3, SH3BGRL3, MAOB, CTNNAL1, EVI2A, RGS2, ZNF331, USH1C, CTIF, ARHGEF28, KCNMA1, OSTF1, KIF14, TMEM245, FOS, KLHL6, ARHGAP4, TGFBI, FADS6, PSMD8, RIPK3, SEPTIN1, ITGAV, TGFB1I1, ATP6V0D1, SPICE1, ISLR, QPCT, RHOBTB1, LNX2, TAGLN, LCP1, TLR7, NFKB1, RGS19, RENBP, TRAF3IP2, GNAI2, PHF8, PRICKLE1, ITIH5, TRPM2, WIPF1, IL15RA, ZFP36L1, DENND3, CD53, PLEKHH1, LRP8, NAV1, RBKS, CDC7, MKX, ADORA3, SIMC1, CDC42EP1
Column: 40781_2018_171_MOESM1_ESM.xls-Differentially_expressed_genes-Gene_symbole
Caption: A large PPI network was reconstructed from the 646 genes/protein symbols (Additional file **1**)  The 646 genes of differentially expressed (DEGs) in luteal vs. follicular phase (P < 0.05 in corrected test of Benjamini-Hochberg) from the genes/protein symbols (Additional file 1) of the Ensembl annotation (Ovis_aries.Oar_v3.1.91). The 455 up-regulated genes in ovine granulosa cells of the small antral follicles in the follicular phase. The 191 up-regulated genes in ovine granulosa cells of the small antral follicles in the Luteal phase (Talebi et al. [20]). (XLS 108 kb)

Genes (425): HTRA3, NFAM1, GSTO1, CD53, SH3BGRL3, SPON1, HCRTR1, QSOX1, DOK3, PLXND1, KIAA1217, PSTPIP1, UNC93B1, MEF2C, SPHK1, TGFB1, ITGAV, GPC1, EMILIN1, IRF8, TWF2, CD37, HLA-DRA, NCKIPSD, RIPK3, FMO5, FMOD, ENG, ACO1, TPI1, CSTB, SAMHD1, CDH11, DENND3, CD63, OLFML3, ARHGDIB, FXYD5, ACTB, UCP2, DEGS1, TGFB1I1, CIITA, TMEM150B, PTPRE, PSMA6, CAPNS1, S100A11, SHFL, EVI2A, FES, BCL2L14, FSCN1, CD86, TGFBI, GJA4, FNIP2, SNX10, LAPTM5, HLA-DOB, NFKB1, TLR7, CNR1, ST6GAL1, SERPINB1, PRICKLE1, NCOA4, EMILIN2, BTK, KBTBD6, PLIN3, IL1B, PLD3, FBLN1, HTRA1, COL1A2, ENPP1, SHISA3, PLPP2, IGFBP5, AOAH, GDF10, UPP1, TUBB6, GRK3, PLIN2, AGPAT2, SAA1, ARHGAP45, CDK2AP2, ARRB1, RAB3IL1, SDC2, CRYBB1, CTIF, ADCY7, ANXA2, ANXA3, CYP4V2, TF, SSU72, CHMP4B, PDGFRA, LYZ, CNP, PSD4, FBN1, C1R, MDFI, TRPV2, PARP12, CYTH4, TRAF3IP2, GPR137B, ADAMTS14, RAB10, CSF2RB, TPCN1, PICALM, CAPG, ADAMTS2, GSDMD, CLEC3B, VAV1, PLCB2, NCOR2, DOK2, RAB20, CNDP2, SLC39A1, IFI30, FCGR3A, MSR1, STING1, WIPF1, FCAR, FABP5, PPM1H, IL1RN, FGR, MYL12A, HCK, TREM2, PPP1R9B, HLA-DMA, BMP2, TMED3, SLC17A9, LYN, CYBA, SCIN, MAP2K1, CD5, TIMP2, TNFRSF1B, IGFBP6, RAB5C, LRRC25, SERPINB8, ARSD, CAPN1, CD74, ADAMDEC1, TAGLN, RARG, ARF6, ARID5A, PRKAG2, SH3KBP1, SERPINF1, IER5L, WNT2B, LMO7, ACTA2, ANXA11, SPI1, FYN, FILIP1L, NCF4, RGS19, LASP1, CXCL16, ZYX, ARG2, PLD4, CTSZ, ITGB7, LIMA1, ADGRG5, TSPAN15, CLCF1, CBR3, ARPC1B, THBS2, MASP1, APBB1IP, PIK3R5, GALK2, KLF4, GAL3ST4, NFATC1, MPEG1, APOA1, ZBTB7C, FMNL3, LEPR, ATP6V0D1, COLEC12, AXL, VASH1, CFL1, PLAUR, TRIOBP, ARHGEF2, KLHL6, GAS6, SLC11A1, WDFY4, WWC1, IGSF6, PSMD8, FERMT3, B2M, RBKS, CSF2RA, ADAM19, PMP22, CA12, RGS2, ADAM28, VAT1, YWHAB, ADORA3, SIPA1, KANK2, HEBP2, CFD, ICAM3, MFSD12, FTL, SEPTIN1, ADGRD1, CAPN3, TREM1, TMEM156, PAX8, FADS6, ZFP36, CDC42EP1, LAMP3, ACTG2, CD84, GRN, HNMT, SCAMP5, SERPINA11, ZPR1, GPRC5A, MAPKAPK3, APP, CLEC7A, PSMB8, FADS3, IFI44L, CYBRD1, SHF, RGS14, CTSB, OXCT1, SULF1, TSHZ3, RALB, CHRDL2, LCP1, COL6A1, CAST, SAT1, SASH3, EHBP1L1, EMP3, SH3BP1, RENBP, TMEM106C, SULT1C4, PDE9A, IFI44, TCIRG1, INF2, ARHGAP30, SPN, SYK, FTH1, WAS, BCL2A1, DENND1C, SPP1, BIN2, SPATS2L, PIK3AP1, MS4A8, LGMN, FCN2, TUBA4A, NPC2, DENND2D, KCNT1, TINAGL1, ASGR2, PTPN6, RASAL3, EVI2B, CLIC1, QPCT, FAM20A, RARRES1, FCGR1A, ANXA1, ARHGAP4, IRF5, NCKAP1L, DOCK8, DRAM1, NTN1, FMNL1, CNN2, EFHD2, IL2RG, CTSC, OSTF1, PYCARD, RBPMS, RAC1, COL8A1, SLC7A7, ANGPTL4, COL1A1, TNFRSF12A, PPP1R16B, SLAMF7, NAV3, GPR183, MMP2, JUNB, SAMSN1, IRAK3, CADM1, CORO1B, CASP8, SLA, RHBDF2, TPM2, TXN, BMP4, SH3BGRL, FNBP1, ITIH5, NCF2, ASGR1, CLEC12A, CD4, FOS, CORO1A, SERPINA1, ARL4C, TIMP1, CCDC88B, HADHB, CPT1A, ELK3, DOK1, CA2, TSPO, FCGR2B, RAB7A, TMEM237, RNASE4, NANS, PTPRC, NAV1, CCR2, MAOB, INPP5D, ICAM1, LGALS3, SEMA4A, CDH1, LIPA, PREX1, RIN3, RNF181, OSR2, SPCS2, FHL3, USH1C, MEGF10, GNAI2, SLC6A6, IL15RA, CTLA4, NRROS, JPH1, ITPR3, ACTN1, CEMIP, MILR1, TRPM2, CMKLR1, TLR2, SIRPA, TPM4, TMEM132C, FRRS1, HSPA2, AHNAK2, MAP4K1, ZFP36L1, ISLR, GM2A, SMAD9, ITGAL, LGALS1, SQOR, CD44, CELF2, HK3
Column: 40781_2018_171_MOESM1_ESM.xls-Up-regulated_in_Follicular-Gene_symbole

Genes (180): SGO2, PRIMPOL, EDIL3, NEDD9, PRKAR2B, PHF8, PLXNB2, ZNF536, RHOBTB1, MIGA2, ZBED6, COLQ, CENPE, MAPK8IP1, ZNF84, FST, LRRC8D, ST3GAL4, CIT, SUPV3L1, PGR, C5orf34, B3GNT3, ITGA6, TRHDE, PPP3CC, KCNMA1, ADGRB2, ATP1A3, ADIPOR2, FLRT2, DNAJC27, PRKAA2, PGM2, GLG1, ANK2, PHEX, ADAMTS3, DLG5, SPICE1, AMIGO2, TMEM245, MGARP, DLG2, FBXL20, FUS, LRP8, PPP1R9A, CACHD1, SMC4, PTDSS2, LUC7L, RASL11B, GLB1L, CDR2, CDK1, INSRR, ZNF202, DYNC2H1, TUT4, TOP2A, FNDC3B, GRIK2, LNX2, MKI67, MAGI1, NSD2, ANAPC5, ARMC10, DDX51, ANO4, TRIB2, ARHGAP21, PLEKHH1, LIPG, ENTREP1, ZNF653, SORT1, CEP72, ABAT, CHTF18, PLEKHA5, RNF128, CDC45, XPO1, QSOX2, CDCA2, CDC7, EPM2AIP1, MIS18BP1, ABCC5, FGF13, FDXR, SORL1, PHIP, ARFGEF1, OBSL1, E2F8, PATJ, RBM23, AFF2, VN1R4, SCML2, ADGRL4, INSR, ZNF605, HS3ST5, NOSTRIN, NTRK1, NPNT, COLGALT2, WDR19, KIAA1549, CHRNA2, FSHR, PTPRT, ITPR2, CDK6, SCD, PTPRS, PTPRM, EML5, CKAP5, MAPK15, GADD45G, SHANK1, SYNE1, ZNF331, BUB1, MAN1A1, ADM, CTNNAL1, ZNF432, CLSTN2, LRRC17, MFHAS1, FSTL1, FAN1, IFT88, BUB1B, MSMO1, INHA, ZC2HC1B, HKDC1, GPT, ARHGAP11A, CARMIL1, TLL2, STK11IP, MYO7A, MKX, SIMC1, TRRAP, CDK5RAP2, MTUS2, LARGE2, ESCO2, LRRN2, MTR, ADAMTSL2, LRRK1, SYNE2, ARHGEF28, ACVR2B, PTPRG, ADCY6, BMPR1A, TMPRSS11E, TNKS, SPOCK1, LRP5, CROCC, DYSF, ELOVL6, KIF14, RLF, COL4A4, NUP205, NAA16, CDH2
Column: 40781_2018_171_MOESM1_ESM.xls-Up-regulated_in_Luteal-Gene_symbole

Paper: PMC5994657
